Paper: PMC5716452
Gene lists read by software from the paper's tables and supplementary files (Rummagene). Names were converted to human gene symbols, whatever the organism studied; row order is not kept.

Column: ijmm-40-06-1759.nxml--Gene_symbol
Caption: Applied Biosystems; Thermo Fisher Scientific, Inc., following the manufacturer's instructions. Primers are listed in **Table I**  Primer sequences for the custom real-time PCR (Primerdesign Ltd.)AFPAHRALBCXCR4CYP1A2CYP3A4CYP3A7HNF4ANANOGSOX9SOX17
Genes (11): AHR, CYP1A2, CXCR4, CYP3A4, AFP, SOX17, ALB, HNF4A, NANOG, SOX9, CYP3A7
